Paper: PMC9908923
Source: Rummagene, which extracts columns of genes from supplementary tables. Genes are given as human symbols even where the study used another organism, and not in the table's order.

Column: 41368_2022_213_MOESM2_ESM.docx-0-Names
Caption: pull-down assay, and identified all pull-down proteins by mass spectrometry. Among the candidates (Table **S3**)  Supplementary tables
Genes (21): APOH BMP2 CCL8 CD44 CYLD DLL1 EIF2AK2 FCER1G GAPDH HLA-F IFIT3 IL12RB1 IL33 IL6 KRT8 PML PTGES SFRP2 SP100 STAT1 WNT5A

Column: 41368_2022_213_MOESM2_ESM.docx-2-Protein_name
Caption: pull-down assay, and identified all pull-down proteins by mass spectrometry. Among the candidates (Table **S3**)  Supplementary tables
Genes (9): ANXA1 ANXA2 CLIC1 HSPA8 ICAM1 PEBP1 S100A4 S100A6 UBC
